Paper: PMC11428454
Gene lists read by software from the paper's tables and supplementary files (Rummagene). Names were converted to human gene symbols, whatever the organism studied; row order is not kept.

Column: antioxidants-13-01074.nxml-Table_1-Gene
Genes (6): NLRP3, GAPDH, PTGS2, MRC1, IL6, IL4
